Gene lists read by software from the paper's tables and supplementary files (Rummagene). Names were converted to human gene symbols, whatever the organism studied; row order is not kept.

Genes (9): AKT1, GSK3B, MAPK1, MAPK14, MAPK8, MAPK9, PRKACA, PRKCA, PRKCB
Column: fncel-15-662035.nxml--Kinase
Caption: in hyperphosphorylated proteins. We found a significant enrichment for members of key signaling pathways (**Table 2**)  Top candidate kinases with overpresented hyperphoshprylated substrates in DMSXL astrocytesGSK3BRPS6KAPRKCBMAPK14PRKACAPRKCAMAPK9AKT1MAPK8MAPK1

Genes (70): ADAM15, ADD1, ADD3, ANK2, ANKRD26, ARHGEF10L, ARHGEF12, BBX, CACNA1A, CACNA1D, CAPZB, CASK, CLASP1, CLASP2, CLSTN1, CLTA, CSNK1D, DCLK2, DCTN4, DMD, EXOC1, FLNA, FN1, GIT2, GOLGA2, HP1BP3, ITGA6, KIDINS220, KIFC3, LRCH3, LRRFIP2, MACROH2A1, MAP4K4, MAPRE3, MAPT, MBNL1, MBNL2, MGRN1, MPDZ, MPZL1, MTMR1, NAV2, NUMA1, PALM, PDLIM7, PITPNC1, PITPNM2, PLA2G6, PLEKHM2, PLOD2, PLPP1, PPFIBP1, PPHLN1, PPP1R12A, PRUNE2, PTPRM, PTPRZ1, RNF130, SGIP1, SH3PXD2A, SLAIN2, SLIT2, SORBS1, SORBS2, SYNJ2, TEAD1, TPM1, TSPOAP1, VCAN, ZDHHC16
Column: Data_Sheet_2.xlsx-Sheet_1-DM1_frontal_cortex_data
Caption: Click here for additional data file

Paper: PMC8136287
